Paper: PMC11269669
Source: Rummagene, which extracts columns of genes from supplementary tables. Genes are given as human symbols even where the study used another organism, and not in the table's order.

Column: 41419_2024_6908_MOESM1_ESM.pdf-0-Gene_name; 41419_2024_6908_MOESM1_ESM.pdf-1-Gene_name
Genes (23): SCRIB, CHAF1A, CDK5RAP2, DAXX, GORASP1, ZNF35, FRMD8, FRMD4A, SBF1, MTA1, MTSS2, TCF20, PI4KB, RGS19, ADGRB2, PLEC, AXIN1, OBSL1, ARVCF, MARK2, PPP1R18, ASXL1, BRF1
